Gene lists read by software from the paper's tables and supplementary files (Rummagene). Names were converted to human gene symbols, whatever the organism studied; row order is not kept.

Genes (14): PRKG1, RAPGEF5, NEDD4L, PDE6C, PLA2G4E, PDE4D, DLG2, SERPINA5, GAPDH, STX8, NRG1, CD55, EPHB2, PDE4B
Column: fgene-12-653443.nxml--gene
Caption: CT was used to calculate the relative expression of genes (Kohno et al., 2016) (**Table 4**)  Expression of candidate genesDLG2NRG1PLA2G4STX8NEDD4LPDE4DPDE4BCD55EPHB2RAPGEF5SERPINA5PDE6C

Genes (12): RAPGEF5, PDE4B, NEDD4L, PDE4D, PDE6C, EPHB2, CD55, NRG1, DLG2, SERPINA5, STX8, PLA2G4A
Column: fgene-12-653443.nxml--Unnamed_0
Caption: CT was used to calculate the relative expression of genes (Kohno et al., 2016) (**Table 4**)  Expression of candidate genesDLG2NRG1PLA2G4STX8NEDD4LPDE4DPDE4BCD55EPHB2RAPGEF5SERPINA5PDE6C

Paper: PMC8021790
